Paper: PMC8935725
Source: Rummagene, which extracts columns of genes from supplementary tables. Genes are given as human symbols even where the study used another organism, and not in the table's order.

Column: 13287_2022_2799_MOESM5_ESM.xlsx-Sheet1-Table_S1_Primers_used_for_real_time_PCR
Caption: harvested in RNAiso Plus (TAKARA, 9109) and extracted as instructed by the product manual. **5**  Additional file 5. Table S1. Primers used for real time PCR
Genes (16): CGA FOXA2 GAPDH GATA2 GCM1 KLF4 MIXL1 NANOG NOG PAX3 PAX6 POU5F1 SOX17 SOX2 TACSTD2 TBXT
